Paper: PMC3218573
Source: Rummagene, which extracts columns of genes from supplementary tables. Genes are given as human symbols even where the study used another organism, and not in the table's order.

Column: ijn-6-2581.nxml--Unnamed_1
Caption: to drug inclusion.23 The chlorhexidine nanosystem obtained showed a 2θ value decrease, described in **Table 1**  Inclusion process results obtained with MMTNa and CHX1 hC2C3C4C6C7C8C10C11C12
Genes (6): C12orf57, C2, C3, C4A, C6, C7
